Paper: PMC11109787
Gene lists read by software from the paper's tables and supplementary files (Rummagene). Names were converted to human gene symbols, whatever the organism studied; row order is not kept.

Column: db231005.nxml-Table_2-Nearest_gene
Genes (22): ACMSD, ADCY5, AOC1, BRD3, CALCR, CAMKK2, COBLL1, DNAH10, FAM13A, FNDC3B, GIPR, KLF13, L3MBTL3, LGR4, MAP4, MTOR, PEPD, PPARG, RPS6KA5, TCEA2, VEGFA, ZCCHC8
